Paper: PMC12719798
Source: Rummagene, which extracts columns of genes from supplementary tables. Genes are given as human symbols even where the study used another organism, and not in the table's order.

Column: BMRI-2025-8227229.nxml-Table_1-Name
Genes (10): ESRRA, HDAC2, NFE2L2, VDR, NCOA1, RXRA, STAT1, FOXM1, RARG, CTNNB1
